Paper: PMC9295102
Gene lists read by software from the paper's tables and supplementary files (Rummagene). Names were converted to human gene symbols, whatever the organism studied; row order is not kept.

Column: 13205_2022_Article_3239.nxml--Gene
Caption: the upregulated inflammation-related genes were involved. After 8 and 18 hpi of OT, CCL5, CCL**2**  Genes involved in host–pathogen interaction and modulation with their mode of activation in other immune cells and functionMCP-1RANETSIL-8IRF7ISG15IFI35STAT2AIM2MCAMILF2CTSCOAS1HLA-DRABATF
Genes (12): AIM2, BATF, CCL2, CTSC, HLA-DRA, IFI35, ILF2, IRF7, ISG15, MCAM, OAS1, STAT2
